Paper: PMC9778831
Gene lists read by software from the paper's tables and supplementary files (Rummagene). Names were converted to human gene symbols, whatever the organism studied; row order is not kept.

Column: healthcare-10-02521.nxml--Gene
Caption: diseases were found in six fetuses. VUS was detected in eight fetuses (8/104, 7.7%) (**Table 2**)  List of variants with uncertain clinical significance identified by prenatal WESPACS1EEF1A2DIS3L2LRP2ATRXMYH7TMEM260PYCR1
Genes (8): EEF1A2 LRP2 MYH7 PACS1 TMEM260 DIS3L2 PYCR1 ATRX
